Paper: PMC6697060
Source: Rummagene, which extracts columns of genes from supplementary tables. Genes are given as human symbols even where the study used another organism, and not in the table's order.

Column: Table_1.xls-table_S2_TCGA_LAPC_N0-Gene_ID; Table_1.xls-table_S2_TCGA_LAPC_N0-Symbol
Caption: and pT3b categories, negative resection margins, any PSA value, and any Gleason score ( **Supplementary Table S1**)  Click here for additional data file
Genes (163): A2ML1, ACTA1, ACTN2, ACY3, AFF2, APOH, ARHGDIG, ART4, ASPHD1, B4GALNT4, C10orf71, C6orf141, CA14, CA3, CACNG1, CAMK2N2, CBLN2, CCDC184, CCDC188, CCK, CDH17, CDH18, CDHR2, CDK5R2, CEL, CHAT, CHI3L2, CHRNB2, CKM, CNIH2, COL9A1, CPNE9, CRACR2A, CST1, CYP1B1, CYP4F2, CYP4Z1, DBH, DEFA5, DKK4, DTHD1, EDN3, ETNPPL, ETV4, FGF19, GC, GPAT2, GPR15, HAO1, HCN2, HTR3A, HUNK, IGSF1, INHBC, IP6K3, KCNJ9, KCNK9, KCNU1, KCTD16, KIF5A, KLHL41, KLRB1, KMO, KRABD1, LDLRAD1, LEFTY2, LIX1, LMOD2, MAB21L1, MAB21L4, MAGEE2, MEGF11, MSMB, MT1F, MUC5AC, MUC6, MYH2, MYH6, MYH7, MYL1, MYL2, MYOZ2, NAT1, NCR3, NEFL, NELL2, NRAP, NRSN1, OMP, ORM2, P2RY10, PCDH17, PCDHA3, PCDHB1, PDZK1IP1, PLA2G2C, PLA2G2D, PLEKHD1, PON1, PROKR1, PRR4, PRRT2, PRSS27, PTK6, PTN, PTPRN, PTX3, RAB3C, RAC3, RASGRF1, REG4, SAA1, SAA2, SAA2-SAA4, SCG2, SEMG1, SERPINA3, SERPINA4, SFTPC, SHD, SLC2A14, SLC6A17, SLC7A14, SOHLH2, SOX3, SPIB, SRRM4, STAC, SUCNR1, SYNPO2L, SYT16, SYT3, TAC3, TG, THEMIS, TMED6, TMEM145, TMEM151B, TMEM179, TMEM59L, TNIP3, TNNC1, TNNT1, TRAT1, TRIM46, TSBP1, TUBB3, TWIST1, UCN3, UGT3A1, UNC13A, UNC45B, VGF, VGLL3, VWA5B1, VWA5B2, WDR49, WNT7B, XIRP1, XIRP2, ZNF676, ZNF98, ZP2

Column: Table_1.xls-table_S3_TCGA_LAPC_N0_T-E-Gene_ID; Table_1.xls-table_S3_TCGA_LAPC_N0_T-E-Symbol
Caption: and pT3b categories, negative resection margins, any PSA value, and any Gleason score ( **Supplementary Table S1**)  Click here for additional data file
Genes (119): ADCYAP1R1, ADH6, ASPHD1, ASRGL1, ASXL3, AXDND1, B4GALNT4, BSN, C2, CACNA1B, CAPN14, CAPN5, CDK6, CHAT, CHGA, CHGB, CHI3L2, CHRM5, CLCA2, CPNE9, CRIP2, CRYBA2, CRYBA4, CST4, CYSRT1, DACT2, DDC, DLX5, EDA2R, EEF1A2, EFHB, GALNT13, GNE, GPAT2, HCN2, HUNK, IRS2, KCNC4, KCND2, KCNJ16, KCNK9, KCNT1, KRTAP5-1, LDHD, LMTK1, LRFN2, LRFN4, LRTM2, MAPK8IP2, MORN5, MUC6, MYBPC1, MYT1, NEURL1, NIBAN1, NRIP3, NRK, NRSN1, NRXN1, OGDHL, OMP, OR2B6, OVOL1, PACSIN1, PAGE4, PCDH17, PCDHA13, PCDHA6, PCDHGA5, PDIA2, PIWIL2, PLEKHD1, PRSS27, PRSS3, RAB3C, RBKS, RELL2, RGPD3, RGS11, RIMBP3, RIPPLY3, RPS4Y2, SAA1, SAA2-SAA4, SCAMP5, SERPINA4, SERPINA5, SIX6, SLC18A1, SLC2A6, SLC6A14, SOX21, SOX3, SPATA18, SPIB, SRCIN1, SRRM4, ST6GALNAC1, STX1A, SULT1E1, SYCE1, SYT4, TACR2, TENM4, TG, TIGD3, TLCD3B, TMEM198, TMEM59L, TRIM46, TSHR, TSPAN8, TUBB3, UCN3, UNC13A, VWA5B2, WFDC5, WHRN, ZBTB8B

Column: Table_1.xls-table_S4_-_Rus_LAPC_N0-Gene_ID; Table_1.xls-table_S4_-_Rus_LAPC_N0-Symbol
Caption: and pT3b categories, negative resection margins, any PSA value, and any Gleason score ( **Supplementary Table S1**)  Click here for additional data file
Genes (63): AKAP14, AKR1C1, AKR1C3, ANGPTL3, ANXA10, ASTL, C10orf90, C6orf118, CAMP, CARTPT, CCDC187, CCDC33, CCKBR, CDHR4, CFAP141, CFAP276, CFAP47, CFAP77, CIBAR2, CIMIP1, DACH2, DNAH3, ENKUR, FAM81B, FCER2, GDA, HAND2, HAO1, HLA-DQA2, HNF1A, HTR1E, KIAA2012, MAB21L2, MAG, MUC13, MUC6, MYH7, MYL1, NPIPA3, OAF, OXGR1, PCDHA10, PCDHA6, PDGFRB, RNASE1, ROPN1L, RPE65, SERPINA4, SLC17A4, SLC47A2, SLCO1C1, STAP1, SYCE1, TEKT1, TMEM190, TNNT1, TTC29, UGT2B4, UNC5A, VWA3A, VWA3B, WDR38, ZBBX
